Paper: PMC9205632
Source: Rummagene, which extracts columns of genes from supplementary tables. Genes are given as human symbols even where the study used another organism, and not in the table's order.

Column: elife-73709-supp1.xlsx-S5-Unnamed_8
Caption: Immune-cell proportion was calculated by dividing counts of their parental by grandparental cell types (**Supplementary file 1A**)  Genetic mapping and summary statistics of immune phenotypes in type 1 diabetes (T1D).(A) Definition of parental and grandparental cell types. (B) Numbers and basic characteristics of participants included in the study. (C) Summary statistics of reported T1D genome-wide association studies (GWAS) single-nucleotide polymorphisms (SNPs) in 300DM and 500FG. (D) Summary statistics of GWAS loci in cell proportion quantitative trait loci (QTLs) profile. (E) Summary statistics of GWAS loci in cytokine QTLs profile. (F) Genomic loci identified in T1D and meta-analysis
Genes (21): CCR3, CD5, COG5, COL13A1, FCGR2A, IGSF9B, IL10, IL6, LHPP, NELL1, NOS1, PCBD1, PDSS2, PTPRD, ROR2, SH3GL2, ST6GALNAC3, STK31, STK33, TLR1, TMEM87B
